Paper: PMC8476563
Source: Rummagene, which extracts columns of genes from supplementary tables. Genes are given as human symbols even where the study used another organism, and not in the table's order.

Column: 42003_2021_2642_MOESM4_ESM.xlsx-Supplementary_Data_2-Unnamed_5
Caption: about 32.6 million variants identified through whole-genome sequencing of 28,075 Icelanders and imputed into **1**  Supplementary Data 1-25
Genes (357): A4GALT, AAMDC, ABCA6, ABCC4, ABO, ACACA, ACTN1, ADAM11, ADCY5, ADGRV1, ADH4, AK3, ANKRD44, AP2B1, APOC1, APOH, ARHGAP25, ARHGEF12, ARHGEF3, ARID5B, ARPC2, ARVCF, ASAP1, ATAT1, ATP13A1, ATP4A, ATP8B4, ATXN2, BAK1, BAZ2B, BBX, BCL2, BCL2L1, BID, BRD3, BRD4, BRF1, BTBD2, C11orf65, C2CD5, C9orf43, CABLES1, CAMTA1, CAPG, CAPN12, CAPZA2, CARMIL1, CASS4, CASTOR1, CAVIN2, CBL, CBX6, CCBE1, CCDC18, CD226, CD300LF, CD33, CD36, CDH3, CDKN1B, CDKN2A, CEP120, CFDP1, CHD9, CHRD, CIMAP1A, COL4A1, COL4A2, CPS1, CSF1, CSRNP1, CUX2, CXXC5, CYP26A1, DCAF5, DDHD1, DDO, DENND2B, DGKD, DIP2B, DIPK1A, DLEU7, DNM3, DOCK10, DOCK8, DSE, EBF1, EFCAB12, EFHC1, EGF, EGFR, EHD3, EHD4, ELF1, ELMO1, ENDOD1, ENO1, ENO3, EOMES, ERG, ESYT2, ETS1, ETV1, EXOC3L2, EXOC3L4, FABP6, FADS2, FAM107B, FAM171A2, FAR2, FGD6, FHIP1A, FLACC1, FLI1, FOXO1, GALNT2, GCKR, GCSAML, GFI1B, GNA12, GP1BA, GP1BB, GP6, GPR137, GRIFIN, GRK5, GRTP1, GSE1, GSTA1, HAUS8, HDAC7, HDAC9, HLA-B, HNF1A, HPN, HSD17B13, HTR3C, HTR3D, HTT, ICA1L, IFITM2, IGF1R, IGF2BP2, IKZF1, ILRUN, IQGAP2, IRAG1, IRF1, ITGA2B, ITGAD, ITGB5, ITPK1, IVNS1ABP, JADE2, JAK2, JMJD1C, JPH2, KALRN, KDM6B, KDM7A, KIF1B, KIF26A, LAPTM5, LDLRAP1, LGALS8, LHFPL2, LMNA, LRCH1, LRRC32, LSM12, LTBR, LY75, MACO1, MAP1S, MARCHF7, MAST2, MAST4, MAT2A, MCAM, MECOM, MED28, MEF2C, MEF2D, MEIS1, MFN2, MITF, MLXIPL, MMACHC, MN1, MNMIP1, MOV10, MPHOSPH9, MPIG6B, MPL, MSI2, MTCH2, MUS81, MXD1, MYB, MYLK2, MYO1G, MYO9B, NAV3, NCK1, NDFIP1, NEK10, NF1, NFASC, NFE2, NINJ2, NLRP3, NREP, NRF1, NRIP1, NSMCE2, NUDC, NUP205, P2RX1, PACSIN2, PAK2, PBX4, PDCD5, PDE4A, PDGFC, PDIA5, PDLIM2, PEAR1, PEX12, PHETA1, PICALM, PKN3, PLCB1, PLCG2, PLEC, PLEKHA6, PLEKHO2, PNPLA3, POC5, POLR2H, PPIF, PPP1R14A, PPP4R1, PRELID1, PRKCE, PROSER2, PRTFDC1, PTGR3, PTPN11, PTPRH, PXK, QSER1, RAB11FIP3, RAD51B, RALB, RASSF3, RBMS2, RCL1, RCOR1, REST, RGS12, RNF145, RNF150, RNF167, RNPEPL1, RSRP1, RSU1, RTN4, RUNX1, SATB1, SAV1, SBF2, SBNO2, SEC14L5, SERPINA1, SERPINI1, SH2B3, SH3BP4, SIK3, SIRPA, SIRPB2, SKI, SLC15A2, SLC22A4, SLC2A13, SLC35D2, SLC39A13, SLC68A1, SLC7A5, SLFN14, SMAGP, SMG6, SOCS1, SRP9, ST3GAL4, STN1, STON2, STRN, STRN3, STYXL1, SUGP1, SVEP1, SYK, SYMPK, TADA2B, TAOK1, TBC1D14, TENT5C, TERT, TESK2, TFR2, THEMIS2, THPO, TIMD4, TLN1, TMC4, TMCC2, TMPRSS6, TNFRSF1A, TNPO1, TPM1, TPM3, TPM4, TRABD, TRDMT1, TRIB2, TRIM5, TRIM58, TSPOAP1, TTC31, TUBA1C, TUBB1, TUBGCP6, TYK2, UBE2N, UBXN2A, USP30, USP7, VASN, VAV1, VEGFA, VLDLR, VSTM4, VWF, WWOX, XPO7, ZBTB16, ZC3HC1, ZCCHC24, ZFP36L2, ZFPM1, ZFPM2, ZGPAT, ZMAT3, ZNF486, ZNF584, ZNF609, ZPR1

Column: 42003_2021_2642_MOESM4_ESM.xlsx-Supplementary_Data_7-Unnamed_3
Caption: about 32.6 million variants identified through whole-genome sequencing of 28,075 Icelanders and imputed into **1**  Supplementary Data 1-25
Genes (5): ARHGAP25, SLC22A4, TERT, TYK2, ZPR1

Column: 42003_2021_2642_MOESM4_ESM.xlsx-Supplementary_Data_9-Unnamed_3
Caption: about 32.6 million variants identified through whole-genome sequencing of 28,075 Icelanders and imputed into **1**  Supplementary Data 1-25
Genes (56): ADH4, ANKRD44, AP2B1, APOC1, APOH, ARHGEF12, ATXN2, C9orf43, CASTOR1, CCDC18, CD226, CD33, CD36, CEP120, CHD9, CIMAP1A, DDHD1, DOCK8, EGF, FOXO1, GNA12, GP6, GPR137, IRAG1, IRF1, ITGA2B, IVNS1ABP, LDLRAP1, LGALS8, MAST2, MMACHC, MPHOSPH9, MUS81, MXD1, PACSIN2, PDE4A, PDLIM2, PLEC, REST, RNF167, RSRP1, SIK3, SLC22A4, SLFN14, SMAGP, SMG6, SUGP1, TADA2B, TMC4, TMCC2, TRDMT1, TRIM5, TTC31, TUBB1, XPO7, ZNF584

Column: 42003_2021_2642_MOESM4_ESM.xlsx-Supplementary_Data_9-Unnamed_8
Caption: about 32.6 million variants identified through whole-genome sequencing of 28,075 Icelanders and imputed into **1**  Supplementary Data 1-25
Genes (69): ADH4, ANKRD44, ANXA4, APOE, APOH, ARFGAP3, ARHGEF12, ASB15, BIN2, CATSPERZ, CCDC157, CD33, CD36, CDK2AP1, CEP120, CFAP184, CHD9, DDHD1, DOCK8, DOK2, ECM1, EGF, GNA12, GP1BA, GP6, HFE, IRAG1, IRF1, ITGA2B, LDLRAP1, LGALS8, MAP1A, MAST2, MPL, MRPS31, MUS81, MUTYH, NBEAL2, PARP1, PCNX3, PCSK7, PDLIM2, PILRB, PLEC, PLEKHO2, PXT1, REST, RGS3, RHCE, RIC8A, RTTN, SERPING1, SH2B3, SLC22A4, SLFN14, SMG6, SWT1, TET2, TM6SF2, TMC4, TMED5, TMEM81, TRDMT1, TRIM5, TRMO, TTC31, TUBB1, TYK2, ZNF132

Column: 42003_2021_2642_MOESM4_ESM.xlsx-Supplementary_Data_15-Unnamed_2
Caption: about 32.6 million variants identified through whole-genome sequencing of 28,075 Icelanders and imputed into **1**  Supplementary Data 1-25
Genes (197): ABCB9, ABO, ACACA, ADCY5, AHCYL1, ANP32B, APOBR, ARFRP1, ARVCF, ATP13A1, BAK1, BCAR1, BET1L, BRD1, BRF1, BTBD2, BTBD6, C1QTNF4, C9orf43, CABLES1, CAPG, CAPZA1, CAPZA2, CASP8, CASTOR1, CATSPERZ, CBL, CCM2, CD226, CD9, CDC7, CDH1, CDK2AP1, CDKN1B, CFL1, CKMT1A, CKMT1B, CSF1, DDHD1, DENND2B, DIP2B, DIPK1A, DOK6, DR1, DSTYK, DUSP14, EGF, EHD3, EHD4, EIF3K, ENO1, ESYT2, EVI2A, EVI2B, EXOC3L2, EXOC3L4, EXOSC4, FADS1, FADS3, FAM171A2, FAM184B, FHIP1A, FIBP, FLACC1, FOXJ2, FUT8, FXYD5, GALNT2, GCC2, GCSAML, GFI1B, GNA12, GP1BA, GRINA, GRTP1, GSTA1, GSTA2, GSTA5, H2AZ2, HEATR1, HECTD4, HEMGN, INO80B, ITGAD, ITPK1, JAK2, JCAD, JMJD1C, KBTBD7, KDM6B, KDM7A, KIF1B, KIF26A, LBX2, LCN2, LDLRAP1, LGALS8, LIME1, LMOD2, LY75, MACO1, MAP1S, MAPK12, MAST2, MBOAT7, MCAM, MED28, MEF2D, MEGF9, MFN2, MFSD2A, MLXIPL, MMACHC, MNMIP1, MOGS, MPHOSPH9, MRPL53, MUTYH, N4BP2L2, NAA38, NDFIP1, NF1, NINJ2, OPRD1, PACSIN2, PAFAH1B2, PDCD5, PDE7A, PDGFC, PEAR1, PKN3, PLEC, PLEKHA6, POLR2B, PPP1R13L, PPP1R14A, PPP1R14B, PPP4R1, PRC1, PRKCE, PSD2, PSMC3, RAD50, RALB, RCCD1, RCL1, RCOR1, REST, RGS3, RHOF, RNASEH2C, RSU1, SBNO2, SF3A1, SLC22A4, SLC22A5, SLC27A5, SLC38A2, SNX1, SPATC1, ST7L, STAG3, SYK, TADA2A, TAOK1, TBC1D10A, TCF12, TENT5C, TIPARP, TLCD5, TMC4, TMED5, TMEM120B, TMEM147, TMEM14A, TMEM170A, TMEM185B, TNFRSF6B, TPM1, TPM3, TPM4, TRABD, TRDMT1, TSC22D4, TSHZ1, TTC31, UBE2N, UBXN2A, USP30, WBP1, WDR54, ZCCHC24, ZCWPW1, ZDHHC12, ZMAT3, ZNF132, ZNF318

Column: 42003_2021_2642_MOESM4_ESM.xlsx-Supplementary_Data_16-Unnamed_2
Caption: about 32.6 million variants identified through whole-genome sequencing of 28,075 Icelanders and imputed into **1**  Supplementary Data 1-25
Genes (273): ABCA6, ABCB9, ABO, ACACA, ADCY5, ADH4, AHCYL1, ANKRD44, ANP32B, ANXA4, APOBR, APOE, APOH, ARFGAP3, ARFRP1, ARHGEF12, ARVCF, ASB15, ATP13A1, BAK1, BCAR1, BET1L, BIN2, BRD1, BRF1, BTBD2, BTBD6, C1QTNF4, C9orf43, CABLES1, CAPG, CAPN12, CAPZA1, CAPZA2, CASP8, CASTOR1, CATSPERZ, CBL, CCDC157, CCM2, CD226, CD33, CD36, CD9, CDC7, CDH1, CDH3, CDK2AP1, CDKN1B, CEP120, CFAP184, CFL1, CHD9, CKMT1A, CPS1, CSF1, DDHD1, DENND2B, DIP2B, DIPK1A, DOCK8, DOK2, DOK6, DR1, DSE, DSTYK, DUSP14, ECM1, EGF, EHD3, EHD4, EIF3K, ENO1, ESYT2, EVI2A, EVI2B, EXOC3L2, EXOC3L4, EXOSC4, FADS1, FADS3, FAM171A2, FAM184B, FHIP1A, FIBP, FLACC1, FOXJ2, FUT8, FXYD5, GALNT2, GCC2, GCKR, GCSAML, GFI1B, GNA12, GP1BA, GP6, GRINA, GRTP1, GSTA1, GSTA2, GSTA5, H2AZ2, HEATR1, HECTD4, HEMGN, HFE, HLA-B, INO80B, IQGAP2, IRAG1, IRF1, ITGA2B, ITGAD, ITPK1, JAK2, JCAD, JMJD1C, KBTBD7, KDM6B, KDM7A, KIF1B, KIF26A, LAPTM5, LBX2, LCN2, LDLRAP1, LGALS8, LIME1, LMOD2, LY75, MACO1, MAP1A, MAP1S, MAPK12, MARCHF7, MAST2, MBOAT7, MCAM, MED28, MEF2D, MEGF9, MFN2, MFSD2A, MLXIPL, MMACHC, MNMIP1, MOGS, MPHOSPH9, MPIG6B, MPL, MRPL53, MRPS31, MUS81, MUTYH, MYO1G, N4BP2L2, NAA38, NBEAL2, NDFIP1, NF1, NINJ2, OPRD1, PACSIN2, PAFAH1B2, PARP1, PCNX3, PCSK7, PDCD5, PDE7A, PDGFC, PDLIM2, PEAR1, PILRB, PKN3, PLEC, PLEKHA6, PLEKHO2, PNPLA3, POC5, POLR2B, PPP1R13L, PPP1R14A, PPP1R14B, PPP4R1, PRC1, PRKCE, PSD2, PSMC3, PTPRH, PXT1, RAD50, RALB, RCCD1, RCL1, RCOR1, REST, RGS3, RHCE, RHOF, RIC8A, RNASEH2C, RSU1, RTTN, RUNX1, SBF2, SBNO2, SERPINA1, SERPING1, SF3A1, SH2B3, SLC15A2, SLC22A4, SLC22A5, SLC27A5, SLC38A2, SLC39A13, SLFN14, SMG6, SNX1, SPATC1, ST7L, STAG3, STYXL1, SWT1, SYK, TADA2A, TAOK1, TBC1D10A, TCF12, TENT5C, TESK2, TET2, TIPARP, TLCD5, TM6SF2, TMC4, TMED5, TMEM120B, TMEM147, TMEM14A, TMEM170A, TMEM185B, TMEM81, TMPRSS6, TNFRSF6B, TPM1, TPM3, TPM4, TRABD, TRDMT1, TRIM5, TRIM58, TRMO, TSC22D4, TSHZ1, TTC31, TUBB1, TYK2, UBE2N, UBXN2A, USP30, VWF, WBP1, WDR54, ZC3HC1, ZCCHC24, ZCWPW1, ZDHHC12, ZFP36L2, ZMAT3, ZNF132, ZNF318
